Gene lists read by software from the paper's tables and supplementary files (Rummagene). Names were converted to human gene symbols, whatever the organism studied; row order is not kept.

Genes (38): RPS6KC1 TUSC1 ULK2 MED15 RARS2 NPTN GP1BB TREX2 MTERF3 LRIG2 EXOSC1 E2F3 APPL1 NDUFA7 MED30 CIZ1 ADPRHL1 GUCY1B1 CCDC6 TRAF2 ZZZ3 PITRM1 ZMYM3 MED26 NPAT ACYP1 L2HGDH PSD3 ATF1 CUL4A DOK6 PTBP1 SULF1 MED27 DCAF12 APEX2 TADA3 UBE2C
Column: ncomms11320-s3.xlsx-best_4_siRNAs_for_antiviral_hit-Unnamed_1
Caption: Supplementary Data 2Best 4 siRNAs for antiviral hits

Genes (61): EEF2 TRAPPC8 ICE1 PTPN4 ATP6V0C EEF1A1 TOR2A CLK1 FLT4 INTS7 PPP1R15A KRTCAP2 KAT5 PRPF40A ATP6AP2 FASN TECR IQGAP1 CDK4 TRRAP RAB3D CNOT3 IRAK1 CNOT1 USE1 RRBP1 LONP1 SAFB SEC61B GPS1 UQCRFS1 YEATS4 NPEPL1 COPG1 MAZ LIN37 PPIL2 PMPCB SLC6A19 PGD ANKRD9 RXRA MAP3K14 MRPS12 SYMPK AP2M1 EIF2B5 XRN1 CSNK1A1 CLTC POU3F2 SHC2 CALM2 RACK1 CAMKK2 DMAP1 FCGRT AP3S2 ROCK1 RTN2 UMPS
Column: ncomms11320-s4.xlsx-Tabelle1-Unnamed_1
Caption: Supplementary Data 3Proviral genes in common between our and other RNAi screens for viral host factors

Genes (138): AP2M1 PEX19 BRD8 ROCK1 CSNK1A1 MRM2 CAMKK2 POU3F2 KRTCAP2 TOR2A TIMM10B CDK4 RRBP1 LOXL2 PCBP1 IRAK1 KDM1A OTUD7B NDUFA2 PDLIM5 POLR1A RSL24D1 PPP1R15A SCLY BORCS5 ZBTB24 FCGRT MAP3K14 PRP4K INO80B CLTC NOP53 PPIL2 EP400 LRP6 ACO2 RRP1 KCTD10 CNOT1 RXRA RORC COPS2 BOP1 EIF2B5 AP3S2 DHX38 NAPRT SEC61B XRN1 USE1 CLCN6 PRPF40A FKBP15 GBF1 EIF2B2 RTF1 CNOT3 NRCAM KAZALD1 KRT32 TRRAP HMMR UMPS CAB39L P4HB PTX3 U2AF2 BCHE FBXO42 GPS1 RTN2 EIF6 SAFB NUDT1 LTBP3 MAZ ANKRD9 PMPCB KAT5 ACLY SLC6A19 PHF10 LBX1 FLT4 DMAP1 ENTPD2 LONP1 CLPP NCOA1 ATP6AP2 ATP6V0C YEATS4 EZH2 TRAPPC8 SPATA20 RAB3D TMEM120A CHD8 SREBF2 HSPE1 AQP3 IQGAP1 FASN GFRA4 GRB10 EEF1A1 POLDIP3 RASL11B GCN1 ASH2L EEF2 CNTROB PGD MRPS12 DLD CALM2 NRDC SYMPK ZMAT3 GNG13 CCNF GAP43 RAD51D CLK1 GSTP1 COPG1 SHC2 PPP1R8 LIN37 PTPN4 UQCRFS1 SIN3A INTS7 PAF1 NPEPL1 TECR ICE1 RACK1
Column: ncomms11320-s2.xlsx-best_4_siRNAs_for_proviral_hits-Unnamed_1
Caption: Supplementary Data 1Best 4 siRNAs for proviral hits

Paper: PMC4865845
